Paper: PMC11458754 (part 1 of 2)
Gene lists read by software from the paper's tables and supplementary files (Rummagene). Names were converted to human gene symbols, whatever the organism studied; row order is not kept.

Column: 41467_2024_53104_MOESM3_ESM.xlsx-Supplementary_Data_5-Unnamed_6
Genes (2468): A1BG, A1CF, A2M, AADAC, AADAT, AAK1, ABAT, ABCA6, ABCA8, ABCB1, ABCC3, ABCC9, ABCD3, ABCG1, ABCG2, ABHD14B, ABHD17A, ABHD2, ABI3BP, ABLIM1, ACAA1, ACAA2, ACADM, ACADS, ACADSB, ACADVL, ACAT1, ACAT2, ACBD5, ACE, ACE2, ACKR5, ACMSD, ACO1, ACOT13, ACOT2, ACOX1, ACOX2, ACP5, ACSL1, ACSL3, ACSM2A, ACSM2B, ACSM5, ACTA2, ACTB, ACTG1, ACTG2, ACTN1, ACTN4, ACVRL1, ACY1, ACYP2, ADAM10, ADAM15, ADAMTS1, ADAMTS13, ADAMTS2, ADAMTS4, ADAMTS5, ADAMTS6, ADAMTSL2, ADAMTSL3, ADAR, ADCY3, ADCY4, ADD3, ADGRA2, ADGRE5, ADGRF5, ADGRL2, ADGRL4, ADH1A, ADH1B, ADH1C, ADH4, ADH5, ADH6, ADI1, ADIRF, ADK, ADM, ADRA2B, AEBP1, AFAP1L1, AFDN, AFF1, AFM, AFMID, AGMAT, AGPAT2, AGR2, AGR3, AGRN, AGT, AGTR1, AGXT, AHCY, AHNAK, AHSG, AIF1L, AIFM1, AIG1, AK3, AK4, AKAP12, AKAP19, AKAP7, AKAP9, AKR1A1, AKR1B10, AKR1C1, AKR1C2, AKR1C3, AKR1C4, AKR1D1, AKR7A2, AKR7A3, ALAD, ALAS1, ALB, ALCAM, ALDH1A1, ALDH1A2, ALDH1A3, ALDH1B1, ALDH1L1, ALDH2, ALDH3A2, ALDH4A1, ALDH5A1, ALDH6A1, ALDH7A1, ALDH8A1, ALDH9A1, ALDOB, ALKAL2, ALKBH7, ALPL, AMBP, AMDHD1, AMN, ANAPC11, ANG, ANGPT1, ANGPTL1, ANGPTL2, ANGPTL3, ANGPTL4, ANGPTL6, ANK3, ANKRD1, ANKRD12, ANKRD28, ANKRD55, ANKS1A, ANO1, ANPEP, ANTXR1, ANTXR2, ANXA1, ANXA10, ANXA13, ANXA2, ANXA4, ANXA5, ANXA6, AOC3, AOX1, AP1S2, AP2A2, APBB2, APCDD1, APCS, APEX1, APLNR, APOA1, APOA2, APOA5, APOB, APOC1, APOC2, APOC3, APOD, APOE, APOH, APOL1, APOL3, APOLD1, APOM, APP, APRT, AQP1, AQP3, AQP9, ARAP3, ARG1, ARGLU1, ARHGAP1, ARHGAP10, ARHGAP15, ARHGAP23, ARHGAP24, ARHGAP29, ARHGAP31, ARHGAP42, ARHGDIB, ARHGEF12, ARHGEF15, ARHGEF17, ARHGEF25, ARHGEF7, ARID1B, ARL15, ARL2, ARL4A, ARL4C, ARL6IP1, ARL6IP4, ARMC6, ARPC1A, ARPC1B, ARRDC2, ARSD, ARSL, ARVCF, ASAH1, ASAP1, ASAP2, ASCL2, ASGR1, ASGR2, ASL, ASPDH, ASPG, ASPN, ASS1, ATF3, ATF5, ATF6B, ATF7IP2, ATOX1, ATP13A3, ATP1A1, ATP1A2, ATP1B1, ATP1B2, ATP1B3, ATP2A3, ATP2B4, ATP5F1A, ATP5F1B, ATP5F1C, ATP5F1D, ATP5F1E, ATP5IF1, ATP5MC1, ATP5MC3, ATP5ME, ATP5MF, ATP5MG, ATP5MJ, ATP5MK, ATP5PB, ATP5PD, ATP5PF, ATP5PO, ATP6AP2, ATRAID, ATRX, AURKAIP1, AXL, AZGP1, B2M, B3GNT7, B4GALT1, B4GALT4, BAAT, BACE2, BAD, BAMBI, BAZ2B, BBC3, BBOX1, BCAM, BCHE, BCKDHB, BCL2L1, BCL6B, BCO2, BCR, BDH1, BEX2, BEX3, BGN, BHLHE40, BHMT, BHMT2, BICC1, BID, BIRC3, BKGD, BLOC1S1, BLVRB, BMERB1, BMP1, BMP4, BMP5, BMPER, BMPR2, BMX, BNIP3, BNIP3L, BOK, BORCS7, BPHL, BRI3, BSG, BST2, BTG1, BTG2, BTN3A2, BTNL9, C11orf96, C12orf57, C12orf75, C14orf180, C19orf33, C1QA, C1QB, C1QBP, C1QC, C1QTNF1, C1QTNF2, C1R, C1S, C1orf122, C1orf53, C2, C2CD4B, C3, C4BPA, C4BPB, C5, C7, C8A, C8B, C8G, C8orf82, C9, CA2, CA5A, CA9, CACNA1C, CADM1, CALCRL, CALD1, CALM1, CALM2, CALR, CAMK2N1, CANX, CAP2, CAPZA2, CARD8, CARHSP1, CASKIN2, CASP4, CASQ2, CAT, CAV1, CAVIN1, CAVIN2, CAVIN3, CBLN1, CBR1, CBR4, CBX6, CCBE1, CCDC102B, CCDC107, CCDC146, CCDC198, CCDC25, CCDC3, CCDC50, CCDC57, CCDC68, CCDC80, CCDC85B, CCL14, CCL19, CCL20, CCL21, CCL23, CCL28, CCL3, CCL3L1, CCL4, CCL4L2, CCM2L, CCN1, CCN5, CCNI, CCNL1, CCPG1, CD109, CD14, CD200, CD24, CD248, CD302, CD320, CD34, CD36, CD4, CD40, CD44, CD46, CD47, CD55, CD59, CD63, CD74, CD81, CD82, CD9, CD93, CD99, CDA, CDC37, CDC42BPA, CDC42EP5, CDC50A, CDH1, CDH13, CDH19, CDH2, CDH5, CDH6, CDK17, CDKN1A, CDKN1C, CDO1, CEACAM1, CEACAM6, CEBPA, CEBPB, CEMIP2, CENPV, CENPX, CEP57, CERT1, CES1, CES2, CETP, CFB, CFD, CFH, CFHR1, CFHR3, CFL2, CFLAR, CFP, CFTR, CGN, CH25H, CHCHD1, CHCHD10, CHCHD2, CHCHD5, CHD9, CHDH, CHMP2A, CHP1, CHPT1, CHRD, CHST15, CHST4, CHST9, CHSY1, CHURC1, CIAO2A, CIAO2B, CIB1, CIDEB, CISD1, CISD3, CITED2, CITED4, CKB, CKS1B, CLDN1, CLDN10, CLDN3, CLDN4, CLDN5, CLDN7, CLEC11A, CLEC14A, CLEC1B, CLEC2B, CLEC3B, CLEC4G, CLEC4M, CLIC1, CLIC2, CLINT1, CLK1, CLMN, CLTC, CLU, CLYBL, CMBL, CMIP, CMPK1, CNN1, CNPY2, CNPY4, CNTFR, CNTN4, CNTNAP2, CNTNAP3B, COA3, COA4, COBL, COL12A1, COL14A1, COL18A1, COL1A1, COL1A2, COL27A1, COL3A1, COL4A1, COL4A2, COL4A4, COL5A1, COL5A2, COL6A1, COL6A2, COL6A3, COL8A1, COLEC10, COLEC11, COMT, COMTD1, COPE, COPS6, COTL1, COX14, COX17, COX4I1, COX4I2, COX5A, COX5B, COX6A1, COX6B1, COX6C, COX7A1, COX7A2, COX7B, COX7C, COX8A, COXFA4, COXFA4L2, COXFA4L3, CP, CPB2, CPE, CPED1, CPM, CPNE2, CPQ, CPS1, CRAT, CRB3, CRELD2, CRHBP, CRIP1, CRIP2, CRISP3, CRISPLD2, CRK, CRLS1, CRYAB, CRYL1, CRYM, CRYZ, CSF1, CSPG4, CSPP1, CSRP1, CSRP2, CST3, CTDSPL, CTH, CTNNA1, CTNNAL1, CTSB, CTSC, CTSD, CTSF, CTSH, CTSK, CTSL, CTSZ, CTTNBP2NL, CUTA, CXADR, CXCL1, CXCL12, CXCL14, CXCL16, CXCL3, CXCL6, CXCL8, CXXC5, CYB5A, CYBA, CYBRD1, CYC1, CYCS, CYGB, CYP27A1, CYP2C9, CYP2D6, CYP2E1, CYP3A4, CYP3A5, CYS1, CYSTM1, CYYR1, DAAM1, DAAM2, DAB2, DACH1, DACT3, DAO, DBH, DBI, DBNDD1, DCAF11, DCDC2, DCHS1, DCN, DCXR, DDIT4, DDR1, DDT, DDX17, DDX3X, DDX5, DECR1, DECR2, DEFB1, DEGS2, DENND2B, DENND3, DENND4C, DEPP1, DERA, DESI1, DGCR6L, DGKE, DGKZ, DHODH, DHRS1, DHRS4, DHRS4L2, DHRS7, DHTKD1, DIPK1B, DIPK2B, DKK3, DLC1, DLL4, DMD, DMGDH, DMKN, DNAJB1, DNAJC12, DNAJC22, DNASE1L3, DNPH1, DOCK4, DOCK6, DOCK9, DPT, DPYS, DSE, DSG2, DSP, DST, DSTN, DUSP1, DUSP23, DUSP5, DUSP6, DYNC1H1, DYSF, EBF1, EBP, EBPL, ECE1, ECH1, ECHDC1, ECHDC2, ECHDC3, ECHS1, ECI1, ECI2, ECM1, ECM2, ECRG4, ECSCR, EDF1, EDN1, EDNRA, EDNRB, EEF1A1, EEF1B2, EFEMP1, EFEMP2, EFHD1, EFNA1, EFNB1, EFNB2, EGFL7, EGFR, EHBP1, EHD2, EHD3, EHF, EHHADH, EIF1AX, EIF3I, EIF3J, EIF4E2, EIF4G3, EIF5A, EIF6, ELF1, ELF3, ELK3, ELMO1, ELOB, EMC7, EMCN, EMILIN1, EML1, EMP1, EMP2, EMP3, ENAH, ENC1, ENDOG, ENG, ENO1, ENO3, ENPEP, ENTPD1, ENY2, EPAS1, EPCAM, EPHA3, EPHB4, EPHB6, EPHX1, EPHX2, EPS8, EPS8L2, ERBB2, ERBB3, ERG, ERICH5, ERP29, ERRFI1, ESAM, ESD, ESPN, ETFA, ETFB, ETFRF1, ETNK2, ETNPPL, ETS1, ETS2, EVA1B, EWSR1, EXOC3L1, EXOC3L2, EXOC6, EZR, F10, F11R, F12, F2, F2R, F3, F5, F8, FABP1, FABP4, FABP5, FAH, FAHD1, FAHD2A, FAM107A, FAM107B, FAM110D, FAM13A, FAM162A, FAM162B, FAM167B, FAM180A, FAM3B, FAM3D, FAM43A, FAM50B, FARP1, FAT1, FAT4, FBLN1, FBLN2, FBLN5, FBN1, FBP1, FBXO2, FCGBP, FCGR2B, FCGRT, FCHO2, FCHSD2, FCN2, FCN3, FDPS, FDX1, FERMT2, FETUB, FEZ1, FEZ2, FGA, FGB, FGD5, FGF7, FGFR2, FGFR3, FGFR4, FGG, FGGY, FGL1, FGL2, FH, FHL1, FHL2, FIGN, FILIP1, FILIP1L, FIS1, FKBP10, FKBP1A, FKBP3, FLI1, FLNA, FLNB, FLRT2, FLRT3, FLT1, FLT4, FMC1, FMO2, FMO3, FMO5, FMOD, FN1, FNDC5, FNIP2, FOXA2, FOXA3, FOXC1, FOXF1, FOXO1, FOXP1, FOXS1, FRMD4B, FRYL, FRZB, FSCN1, FSTL1, FSTL3, FTCD, FTH1, FTL, FUOM, FUS, FXYD1, FXYD2, FXYD3, FXYD5, FXYD6, FYB2, FYN, FZD1, FZD4, G0S2, GAA, GABRP, GADD45A, GADD45B, GALK1, GALNT16, GALNT3, GAMT, GAPDH, GARRE1, GAS6, GASK1B, GATA2, GATA4, GATA6, GATM, GBP1, GBP4, GC, GCAT, GCDH, GCHFR, GCSH, GDE1, GDF15, GDF2, GEM, GFOD1, GFRA1, GGH, GGT1, GGT5, GHITM, GIMAP1, GIMAP4, GIMAP6, GIMAP7, GIMAP8, GJA4, GJA5, GJB1, GJC1, GLIS3, GLOD4, GLRX, GLRX2, GLRX5, GLS, GLS2, GLUD1, GLUL, GLYAT, GLYATL1, GLYCTK, GMCL1, GMFG, GMNN, GNAI1, GNAI2, GNAQ, GNB1, GNG11, GNMT, GNPNAT1, GOLM1, GOLT1A, GOT1, GPC3, GPC6, GPD1, GPNMB, GPR20, GPRC5B, GPRC5C, GPT, GPX2, GPX3, GPX4, GRB10, GRB14, GRB7, GRHPR, GRIP2, GRK5, GRN, GRPEL1, GSN, GSTA1, GSTA2, GSTM3, GSTM4, GSTO1, GSTP1, GSTZ1, GTF2I, GTF3A, GTF3C6, GUCD1, GUCY1A1, GUCY1A2, GUCY1B1, H2AC6, H2AJ, H3-3A, H4C3, H6PD, HAAO, HABP2, HACD1, HADH, HADHB, HAGH, HAMP, HAND2, HAO1, HAO2, HCFC1R1, HDAC7, HDGFL3, HDHD3, HDLBP, HEBP1, HEBP2, HECW2, HEG1, HERC1, HES1, HES4, HEY1, HEY2, HEYL, HGD, HGF, HHIP, HIBADH, HIC1, HIF1A, HIGD1A, HIGD1B, HIGD2A, HINT1, HINT2, HIPK2, HJV, HLA-A, HLA-B, HLA-C, HLA-DMA, HLA-DPA1, HLA-DPB1, HLA-DQA1, HLA-DQB1, HLA-DRA, HLA-DRB1, HLA-DRB5, HLA-E, HLA-F, HMBOX1, HMCN1, HMGB3, HMGCL, HMGCS1, HMGCS2, HMGN1, HMGN2, HNF1B, HNF4A, HNMT, HNRNPA1, HNRNPH1, HOMER2, HOMER3, HOOK2, HOPX, HOXB2, HP, HP1BP3, HPCAL1, HPD, HPGD, HPN, HPX, HRC, HRG, HSD11B1, HSD17B10, HSD17B11, HSD17B2, HSD17B4, HSD17B6, HSD17B8, HSDL2, HSP90AA1, HSP90AB1, HSP90B1, HSPA12B, HSPA1A, HSPA1B, HSPA5, HSPB1, HSPB2, HSPB6, HSPD1, HSPE1, HSPG2, HTRA1, HYAL2, HYI, ICA1, ICAM2, ICAM3, ID1, ID3, ID4, IDH1, IDH2, IDI1, IDNK, IER3, IER5L, IFI16, IFI27, IFI44, IFI44L, IFI6, IFITM2, IFITM3, IFRD2, IGF1R, IGFBP1, IGFBP3, IGFBP4, IGFBP5, IGFBP6, IGFBP7, IGSF23, IKBKB, IL13RA2, IL18, IL1R1, IL32, IL33, IL34, IL3RA, IL4R, IL6ST, ILK, ILRUN, IMP4, INHBA, INMT, INPP1, INPP4B, INSR, IPO11, IQGAP2, IRAG1, IRF1, IRS2, ISLR, ISOC1, ISOC2, ISYNA1, ITGA1, ITGA10, ITGA5, ITGA6, ITGA7, ITGA8, ITGA9, ITGB1, ITGB4, ITGB5, ITGB8, ITGBL1, ITIH1, ITIH2, ITIH3, ITIH5, ITM2A, ITM2C, ITPA, ITPRIP, ITSN2, IVD, JAG1, JAG2, JAM2, JCAD, JDP2, JMJD1C, JPT1, JUN, JUNB, JUND, KANK1, KANK2, KANK3, KAZN, KCNJ15, KCNJ8, KCNK17, KCNK6, KCNMB1, KCTD12, KDR, KGD4, KHK, KIAA0040, KIF12, KIF22, KIRREL1, KLF2, KLF3, KLF4, KLF5, KLF6, KLF7, KLF8, KLF9, KLHL23, KLK11, KMT2E, KNG1, KPNB1, KRT18, KRT19, KRT7, KRT8, KRT81, KRTCAP3, KTN1, KYNU, LACTB, LACTB2, LAD1, LAMA2, LAMA4, LAMB1, LAMB2, LAMC3, LAMP2, LAMTOR2, LAP3, LAPTM4A, LAPTM5, LBH, LCN2, LDB2, LDHA, LDHB, LDHD, LDLR, LEAP2, LECT2, LEPR, LGALS1, LGALS2, LGALS3BP, LGALS4, LGI4, LGMN, LHFPL2, LHFPL6, LHX2, LIFR, LIMA1, LIMCH1, LIMS1, LIMS2, LIPC, LLGL2, LMAN2, LMO2, LMO4, LMO7, LMOD1, LPAR6, LPIN2, LPP, LRAT, LRP1, LRPAP1, LRRC32, LRRC4C, LRRC8A, LRRC8C, LRRFIP1, LRRN3, LSM3, LSM5, LSR, LTBP1, LTBP3, LTBP4, LTC4S, LUC7L3, LUM, LURAP1L, LUZP1, LY96, LYPD6B, LYRM1, LYVE1, LYZ, MACF1, MACROD1, MAF, MAGED2, MAGI1, MAGOHB, MAIP1, MAL2, MALL, MALSU1, MAN1C1, MANSC1, MAOA, MAOB, MAP1B, MAP1LC3A, MAP3K11, MAP3K20, MAP3K21, MAP3K7CL, MAP4K4, MAPK10, MAPK3, MAPRE2, MARCKS, MARCKSL1, MARVELD1, MASP1, MASP2, MAST4, MAT1A, MAT2A, MBNL1, MBNL2, MBP, MCAM, MCEE, MCL1, MCRIP2, MCTS1, MDFIC, MDH1, MDH2, MDK, MDM4, MECOM, MEF2C, MEIS2, MET, METRN, MFAP4, MFGE8, MFNG, MGAT1, MGAT4B, MGLL, MGMT, MGP, MGST1, MGST2, MGST3, MIA2, MICALL2, MICOS13, MICU3, MID1, MIDN, MIS18BP1, MLEC, MLF2, MLKL, MLPH, MLXIPL, MMAB, MMADHC, MMP15, MMP2, MMP23B, MMP7, MMRN1, MMRN2, MMUT, MNDA, MOCS2, MPC1, MPC2, MPLKIP, MPST, MRC1, MRC2, MRGPRF, MRPL12, MRPL13, MRPL14, MRPL15, MRPL16, MRPL18, MRPL19, MRPL20, MRPL22, MRPL23, MRPL27, MRPL34, MRPL36, MRPL40, MRPL41, MRPL46, MRPL51, MRPL52, MRPL54, MRPL55, MRPL57, MRPS12, MRPS15, MRPS16, MRPS18C, MRPS22, MRPS25, MRPS26, MRPS33, MRPS34, MRPS35, MS4A4A, MS4A6A, MSC, MSN, MSRA, MSRB1, MSRB2, MSRB3, MT-CO1, MT-CO3, MT-ND3, MT-ND5, MT1A, MT1E, MT1F, MT1G, MT1H, MT1M, MT1X, MT2A, MTCH2, MTHFD1, MTHFD2, MTHFS, MTSS1, MUC1, MUC3A, MUC5B, MUC6, MX1, MXRA5, MXRA7, MXRA8, MYCBP2, MYCT1, MYH10, MYH11, MYH9, MYL12B, MYL6, MYL9, MYLK, MYO10, MYO1B, MYO5B, MYOCD, MYOZ1, MYRF, MZT2A, MZT2B, N4BP2L2, NAAA, NADK2, NAPRT, NAT2, NAV1, NCAM1, NCF2, NCKAP1, NCOA3, NCOA7, NDN, NDRG1, NDRG2, NDUFA1, NDUFA10, NDUFA11, NDUFA13, NDUFA2, NDUFA5, NDUFA6, NDUFAB1, NDUFAF8, NDUFB1, NDUFB10, NDUFB11, NDUFB2, NDUFB3, NDUFB4, NDUFB5, NDUFB6, NDUFB7, NDUFB8, NDUFC1, NDUFS2, NDUFS3, NDUFS5, NDUFS6, NDUFS7, NDUFV1, NDUFV2, NEB, NECAP2, NEDD4L, NEDD9, NEO1, NET1, NEURL1B, NEURL3, NEXN, NFASC, NFAT5, NFATC2IP, NFKBIA, NGF, NGFR, NHERF1, NHERF2, NHSL2, NHSL3, NIBAN1, NIBAN2, NID1, NID2, NIPSNAP1, NIT2, NKTR, NLRP1, NME1, NME4, NMT2, NNMT, NOP10, NOS3, NOSTRIN, NOTCH1, NOTCH3, NOTCH4, NOVA2, NPC2, NPDC1, NPL, NPM1, NPR1, NPR3, NPY1R, NQO1, NQO2, NR0B2, NR1H4, NR1I3, NR2F1, NR2F2, NR2F6, NR4A1, NR4A2, NRARP, NRGN, NRIP2, NRN1, NRP1, NRP2, NSA2, NT5C, NT5DC2, NT5E, NTF3, NTHL1, NTN4, NTRK2, NTRK3, NTS, NUAK1, NUCB2, NUDC, NUDT5, NUDT7, NUDT8, NUMB, NUPR1, NXPE3, OAT, OAZ2, OCEL1, OCIAD2, OCLN, ODC1, ODF2L, OGFRL1, OGN, OIT3, OLFM1, OLFML1, OLFML3, ONECUT1, ONECUT2, ORM1, ORM2, OSBPL1A, OSGIN1, OTC, PAFAH1B3, PAG1, PAH, PAICS, PALLD, PALM, PALMD, PAM, PAMR1, PANK1, PARD6B, PARK7, PARM1, PARP14, PATJ, PAWR, PBLD, PBX1, PBXIP1, PCBD1, PCCB, PCDH12, PCDH17, PCDH18, PCDH9, PCGF2, PCK1, PCK2, PCMTD1, PCOLCE, PCSK1N, PCSK5, PCYOX1, PCYT2, PDE1A, PDE2A, PDE3A, PDE5A, PDE8B, PDGFA, PDGFC, PDGFRA, PDGFRB, PDGFRL, PDHA1, PDIA3, PDK4, PDLIM2, PDLIM3, PDLIM7, PDXK, PDZK1, PDZK1IP1, PEA15, PEBP1, PECAM1, PECR, PEG3, PEPD, PERP, PFN1, PGF, PGLYRP2, PGM1, PGM2L1, PGM5, PGRMC1, PHACTR2, PHACTR4, PHB1, PHB2, PHGDH, PHLDA1, PHLDA2, PHPT1, PHYH, PIEZO1, PIGR, PIK3C2A, PIK3C2B, PIK3R1, PIK3R3, PIM3, PIN4, PIPOX, PKDCC, PKHD1, PLA2G2A, PLA2G5, PLAAT3, PLAC8, PLAC9, PLAGL1, PLAT, PLCB1, PLCE1, PLCXD2, PLD1, PLD3, PLEC, PLEKHA5, PLEKHG1, PLEKHH2, PLEKHJ1, PLG, PLIN2, PLIN3, PLK2, PLN, PLOD1, PLP2, PLPP1, PLPP2, PLPP3, PLS1, PLTP, PLVAP, PLXNB1, PLXNB2, PLXND1, PMEPA1, PMM1, PMP22, PMVK, PNPLA4, PNPO, PODN, PODXL, POLD2, POLDIP2, POLK, POLR2F, POLR2L, PON1, PON2, POP7, POSTN, PPA1, PPCS, PPDPF, PPFIBP1, PPIB, PPIC, PPIF, PPM1F, PPP1CB, PPP1R12A, PPP1R12B, PPP1R14A, PPP1R14B, PPP1R15A, PPP1R16A, PPP1R1A, PPP1R3C, PRAP1, PRCP, PRDX1, PRDX2, PRDX3, PRDX5, PRDX6, PRELID1, PRELP, PREX2, PRICKLE2, PRKCH, PRKG1, PRLR, PRNP, PROC, PRODH2, PROS1, PROX1, PRRC2C, PRRX1, PRSS23, PRSS8, PSAP, PSAT1, PSD3, PSMA2, PSMA3, PSMA5, PSMB1, PSMB2, PSMB3, PSMB5, PSMB6, PSMB7, PSMB9, PSMC1, PSMC5, PSMD4, PSMD8, PSME2, PTBP1, PTEN, PTGDS, PTGIR, PTGR1, PTGS1, PTH1R, PTK2, PTMS, PTN, PTP4A1, PTP4A3, PTPN12, PTPN14, PTPRB, PTPRE, PTPRF, PTPRG, PTPRK, PTPRM, PTTG1IP, PXDN, PXMP2, PXN, PYCARD, PYGL, QDPR, QKI, QPRT, QSOX1, RAB11A, RAB11FIP1, RAB17, RAB32, RAB34, RAB3IP, RAB4A, RAB5IF, RAB8A, RAB9A, RAD23B, RALB, RALGAPA2, RALYL, RAMP1, RAMP2, RAMP3, RANBP1, RAP1GAP, RAP2A, RAPGEF1, RAPGEF3, RAPGEF5, RARRES2, RASD1, RASGRP3, RASIP1, RASL11A, RASL12, RASSF4, RASSF7, RASSF9, RBKS, RBM39, RBM47, RBM5, RBMS1, RBMS3, RBP1, RBP4, RBP5, RBP7, RBPMS, RBPMS2, RCAN1, RCAN2, RCL1, RCN3, RDH16, RDX, REEP6, RELN, RERG, RERGL, RETREG1, RFK, RFLNB, RGCC, RGL2, RGN, RGS16, RGS5, RHOBTB1, RHOC, RHOD, RHOJ, RIC3, RIC8B, RICTOR, RIDA, RIN2, RIPOR1, RIPOR3, RNASE1, RNASET2, RND3, RNF128, RNF13, RNF150, RNF213, RNF5, ROBO4, ROCK1, ROMO1, RPA3, RPGR, RPL10A, RPL14, RPL21, RPL22L1, RPL29, RPL3, RPL35, RPL36AL, RPL37, RPL41, RPLP0, RPN1, RPS14, RPS15A, RPS17, RPS26, RPS27, RPS27L, RPS29, RPS3A, RPS4Y1, RPS5, RPS7, RPS9, RPSA, RRAD, RRAS, RRAS2, RSPO3, RSRP1, RTP3, RUNX1T1, RXRA, S100A10, S100A13, S100A14, S100A16, S100A4, S100A6, S1PR1, S1PR3, SAA1, SAA4, SAMD11, SAMD5, SAMD9L, SAP18, SASH1, SAT2, SAV1, SC5D, SCAND1, SCARF1, SCCPDH, SCD5, SCGB3A1, SCGN, SCN1B, SCP2, SCPEP1, SCTR, SDC1, SDC2, SDC3, SDC4, SDCBP, SDCBP2, SDHA, SDHB, SDHC, SDHD, SDS, SDSL, SEC14L1, SEC14L2, SEC61B, SEC61G, SELENBP1, SELENOM, SELENON, SELENOW, SEM1, SEMA3F, SEMA3G, SEMA5A, SEMA6A, SEMA6B, SEMA6D, SEPHS2, SERBP1, SERF2, SERINC2, SERP1, SERPINA1, SERPINA11, SERPINA4, SERPINA5, SERPINA6, SERPINB1, SERPINB6, SERPINB9, SERPINC1, SERPIND1, SERPINE2, SERPINF1, SERPING1, SERPINH1, SERPINI1, SETD5, SETX, SEZ6L2, SF1, SF3B5, SFPQ, SFRP1, SFRP5, SGCA, SGCD, SGCE, SGK1, SH2D3C, SH2D4A, SH3BGRL, SH3BGRL3, SH3BP5, SH3GLB1, SH3RF1, SH3YL1, SHANK3, SHC1, SHD, SHE, SHMT1, SHROOM3, SHROOM4, SHTN1, SIGIRR, SIL1, SINHCAF, SKAP2, SKP1, SLC12A2, SLC14A1, SLC17A4, SLC22A1, SLC25A1, SLC25A10, SLC25A13, SLC25A3, SLC25A37, SLC25A4, SLC25A47, SLC25A5, SLC25A6, SLC27A5, SLC2A2, SLC2A3, SLC2A4RG, SLC2A6, SLC38A4, SLC3A1, SLC3A2, SLC40A1, SLC44A2, SLC44A3, SLC44A4, SLC4A4, SLC51A, SLC5A1, SLC5A3, SLC7A2, SLC7A8, SLC9A9, SLCO2A1, SLCO3A1, SLFN5, SLIRP, SLIT3, SLITRK6, SLPI, SMAD6, SMARCD3, SMCO4, SMDT1, SMIM10, SMIM14, SMIM19, SMIM22, SMIM24, SMLR1, SMOC2, SMTN, SNCG, SNED1, SNORC, SNRK, SNRPC, SNRPD3, SNRPE, SNRPN, SNTA1, SNTB2, SNX10, SNX5, SNX6, SOCS2, SOCS3, SOD1, SOD2, SOD3, SON, SORBS2, SORD, SORT1, SOX17, SOX18, SOX4, SOX6, SOX7, SOX9, SP100, SPAG16, SPAG9, SPARC, SPARCL1, SPATS2L, SPCS3, SPECC1, SPG7, SPHK1, SPINK1, SPINT1, SPINT2, SPON2, SPP1, SPP2, SPRY1, SPRYD4, SPTAN1, SPTBN1, SPTLC2, SPTSSA, SRGN, SRP9, SRPX, SRPX2, SRRM2, SRSF4, SRSF7, SSC5D, SSPN, SSR2, SSTR2, ST13, ST14, ST3GAL1, ST6GAL1, ST6GAL2, ST6GALNAC3, STAB1, STAB2, STAP2, STARD10, STAT3, STC1, STEAP4, STOM, STOML2, STXBP6, SUB1, SUCLG1, SUCLG2, SULF1, SULF2, SULT1A1, SULT1A2, SULT2A1, SUMO1, SUN1, SVEP1, SWAP70, SYNE1, SYNE2, SYNGR1, SYNPO, SYNPO2, SYT1, SYT10, SYT8, SYTL2, SYTL5, TACC1, TACO1, TACSTD2, TAF10, TAGLN, TALDO1, TAMALIN, TANC1, TAOK2, TAT, TBC1D15, TBCA, TBX2, TBXA2R, TC2N, TCEA2, TCEA3, TCEAL9, TCF21, TCF4, TCF7L1, TCIM, TCN1, TCN2, TCP10L, TDO2, TEK, TENT5A, TESC, TF, TFF1, TFF2, TFF3, TFPI, TFPI2, TGFB1I1, TGFBI, TGFBR2, TGFBR3, TGIF1, TGM2, THBD, THBS1, THBS2, THOP1, THRSP, THSD7A, THY1, TIE1, TIMM10, TIMM13, TIMM17A, TIMM8B, TIMP1, TIMP2, TIMP3, TINAGL1, TKFC, TLCD4, TLR4, TM4SF1, TM4SF18, TM4SF4, TM4SF5, TM7SF2, TM7SF3, TMC5, TMEM100, TMEM123, TMEM139, TMEM140, TMEM141, TMEM158, TMEM176A, TMEM176B, TMEM178A, TMEM204, TMEM205, TMEM220, TMEM238, TMEM255B, TMEM256, TMEM259, TMEM37, TMEM44, TMEM47, TMEM51, TMEM54, TMEM59, TMEM86B, TMEM88, TMEM98, TMOD3, TMSB10, TMSB4X, TMT1A, TNC, TNFAIP1, TNFRSF11B, TNFRSF12A, TNFRSF1A, TNFRSF21, TNFSF10, TNFSF12, TNS1, TNS2, TNS3, TNXB, TOB1, TOM1L1, TP53I11, TP53I13, TP53I3, TPD52L1, TPI1, TPM1, TPM2, TPM3, TPM4, TPMT, TPPP3, TPST2, TPT1, TRA2B, TRAPPC6A, TRIAP1, TRIM56, TRIOBP, TRNP1, TSC22D1, TSFM, TSLP, TSPAN14, TSPAN18, TSPAN2, TSPAN4, TSPAN6, TSPAN7, TSPAN8, TSPAN9, TSPO, TST, TSTD1, TTC36, TTC38, TTC39C, TTLL7, TTN, TTPA, TTR, TUBA1A, TUBA1C, TUBB, TUBB2A, TUBB2B, TUBB4B, TUFM, TUSC3, TWSG1, TXN, TXN2, TXNDC17, TXNL1, TYMP, TYROBP, UACA, UBA2, UBA52, UBB, UBD, UBE2J1, UBL5, UCHL3, UGDH, UGP2, UGT2A3, UGT2B10, UGT2B15, UGT2B4, UGT2B7, UPB1, UPP1, UQCR10, UQCR11, UQCRB, UQCRC2, UQCRFS1, UQCRH, UQCRQ, UROC1, USH1C, USHBP1, USP53, UTRN, VAMP5, VAMP8, VASH1, VASN, VCAM1, VCAN, VCL, VDAC1, VEGFA, VEGFB, VGLL4, VIM, VIPR1, VMO1, VMP1, VNN1, VPS13A, VPS13C, VPS29, VSIG2, VTCN1, VTN, VWF, WARS1, WEE1, WFDC1, WFDC2, WNK1, WSB1, WTIP, WWTR1, XAF1, YBX3, YWHAQ, ZBTB20, ZEB1, ZEB2, ZFHX3, ZFHX4, ZFP36, ZFPM2, ZG16, ZG16B, ZKSCAN1, ZMIZ1, ZNF160, ZNF451, ZNF593, ZNHIT1

Column: 41467_2024_53104_MOESM3_ESM.xlsx-Supplementary_Data_6-Unnamed_6
Genes (859): A2M, ABCA9, ABCG2, ABI3BP, ACAT1, ACE2, ACKR1, ACKR5, ACP5, ACSM2A, ACSM2B, ACSM5, ACTA2, ACTB, ADAM28, ADAMTS1, ADAMTS13, ADAMTS4, ADAMTS6, ADAMTS9, ADH1C, ADIRF, ADRA2A, AGR2, AGR3, AGTR1, AHNAK, AHNAK2, AKAP12, AKAP19, AKR1C1, AKR1C2, AKR1C4, ALB, ALDH1A2, ALDH8A1, ALPL, AMN, ANGPTL3, ANGPTL6, ANK3, ANKRD28, ANKRD29, ANKRD55, ANPEP, ANXA1, ANXA13, ANXA4, AP2S1, APBB1IP, APCDD1, APCS, APLNR, APOB, APOE, APOL1, APOL6, APOLD1, AQP1, ARHGAP44, ARHGDIB, ARID5A, ARID5B, ARL6IP1, ARRDC3, ATF3, ATP10B, ATP13A3, ATP1A1, ATP1B3, ATP2A3, ATP5F1B, ATP5F1E, AVPI1, B2M, B3GALT5, B3GNT3, B3GNT7, BAAT, BBOX1, BCAM, BCAS1, BCO2, BCR, BEX5, BGN, BHLHE40, BMPER, BMX, BST2, BTG1, BTG2, C11orf96, C17orf58, C19orf33, C19orf53, C1QA, C1R, C1S, C2CD4C, C3, C5AR2, C6orf141, C6orf62, CA2, CA9, CADM1, CALCRL, CALD1, CALM2, CALR, CASR, CAV1, CAV2, CAVIN1, CCDC3, CCDC80, CCL14, CCL2, CCL21, CCN1, CCN2, CD14, CD151, CD200, CD320, CD34, CD36, CD4, CD44, CD55, CD59, CD74, CD81, CD9, CD99, CDC42BPA, CDC42EP5, CDC50B, CDH13, CDHR5, CDKN1A, CDKN1C, CDO1, CEACAM1, CEACAM6, CEBPB, CEBPD, CEMIP2, CERCAM, CES1, CETP, CFH, CFL1, CFP, CFTR, CGNL1, CHD9, CHST4, CHSY1, CLDN1, CLDN10, CLDN5, CLEC1B, CLEC4G, CLEC4M, CLIC2, CLRN3, CLTC, CLU, CNN1, CNTNAP2, COBLL1, COL12A1, COL18A1, COL4A1, COL4A2, COL6A2, COL8A1, COMT, COMTD1, COTL1, COXFA4, COXFA4L3, CPD, CPE, CPM, CPXM2, CREB5, CREM, CRHBP, CRIP2, CRISP3, CSRNP1, CST3, CTNNAL1, CTSB, CTSD, CTSL, CTSZ, CTTNBP2, CXCL12, CXCL16, CXCL2, CXCL6, CXCL8, CYBA, CYP1B1, CYP2C8, CYSTM1, DAB2, DCDC2, DCHS1, DCN, DDX3Y, DDX5, DEPP1, DKK3, DLC1, DNAJB1, DNASE1L3, DSE, DST, DSTN, DUOX2, DUSP1, DUSP2, ECHDC3, ECM1, ECRG4, ECSCR, EDIL3, EEF1A1, EEIG1, EFEMP1, EFNB1, EGR1, EGR3, EHD2, EHD3, EHF, EIF1AY, ELK3, ELMO1, ELN, EMP1, EMP2, ENG, ENO1, EPB41, EPHA3, EPHB4, EPS8, ERAP2, ERN2, ESRP1, ETS1, EXOC3L2, EZR, F10, F2R, F8, FABP5, FADS3, FAM107A, FAM167B, FAM3B, FAM3D, FAU, FBLN2, FCGBP, FCGR2B, FCGRT, FCN2, FCN3, FEZ1, FGA, FGB, FGL1, FGL2, FHIT, FILIP1L, FLRT2, FLT4, FMO3, FN1, FNIP2, FOS, FOSB, FOSL2, FOXC1, FSCN1, FST, FSTL3, FTCD, FTH1, FUT2, FXYD2, FXYD3, FXYD6, FZD4, GABRB3, GABRP, GADD45B, GALNT12, GALNT3, GAPDH, GAS2L3, GASK1B, GATA2, GATA4, GBP4, GC, GCNT3, GGT1, GIMAP4, GIMAP6, GJA1, GMFG, GOLM1, GPM6B, GPR68, GPX2, GPX4, GRAP, GRHPR, GRN, GSN, GSTA1, GSTA2, GSTP1, GYPC, HECW2, HEG1, HES1, HES4, HEY1, HHLA2, HIF1A, HIPK2, HLA-A, HLA-B, HLA-C, HLA-DMA, HLA-DPA1, HLA-DPB1, HLA-DQA1, HLA-DQB1, HLA-DRA, HLA-DRB1, HLA-DRB5, HNRNPU, HPGD, HS3ST1, HSD11B2, HSD17B12, HSP90AA1, HSPA1A, HSPA1B, HSPA2, HSPA6, HSPB1, HTRA1, ICAM2, ID1, IDH2, IER2, IER3, IFI27, IFITM3, IGFBP2, IGFBP3, IGFBP4, IGFBP5, IGFBP7, IL1R1, IL20RA, IL32, IL33, IL6ST, IMPA2, INHBA, INMT, INSR, IRF1, ITGA1, ITGA10, ITGA9, ITGB1, ITGB4, ITIH2, ITM2A, ITM2B, ITM2C, ITPRID2, ITPRIP, JAG1, JAG2, JAK1, JUN, JUNB, JUND, KANK3, KCNE3, KCNJ15, KCNK5, KCNK6, KCNN3, KDR, KLF2, KLF4, KLF5, KLF8, KLF9, KLK11, KMT2E, KRT19, KRT7, KRT81, LAMB1, LAMC1, LAPTM4B, LCN2, LDLR, LEPR, LGALS1, LGALS2, LGALS3, LGALS3BP, LGALS4, LGMN, LIFR, LIMA1, LIMS1, LIPC, LIPH, LLGL2, LMNA, LPAR6, LPCAT2, LRRC19, LRRFIP1, LTBP2, LTBP4, LTK, LY6E, LYPD2, LYPD6B, LYZ, MAF, MAFF, MAN1C1, MAP1B, MAPRE2, MARCKS, MARCKSL1, MAST4, MAVS, MBNL1, MCAM, MCL1, MDK, MEIS2, MFNG, MGAT1, MGP, MGST2, MID1, MIDN, MISP, MLPH, MME, MMP1, MMP2, MMP28, MMP7, MMRN1, MRC1, MRPL33, MRPS6, MS4A4A, MS4A6A, MSI2, MT-CO1, MT-CO2, MT-CO3, MT-CYB, MT-ND1, MT-ND2, MT-ND3, MT-ND4, MT2A, MTHFR, MTMR11, MTUS1, MUC1, MUC13, MUC3A, MUC5B, MYADM, MYC, MYEF2, MYL12A, MYL12B, MYL6, MYO10, MYO5C, MYOM1, NACA, NAP1L1, NBL1, NCF2, NDRG1, NDUFA1, NDUFV2, NEB, NEBL, NECAP2, NEDD9, NEURL3, NFATC1, NFKBIA, NHERF4, NICOL1, NID1, NNMT, NOS1AP, NOSTRIN, NOTCH3, NPDC1, NPEPPS, NPL, NPY1R, NQO1, NR2F1, NR2F2, NR4A1, NR4A2, NRARP, NRCAM, NRGN, NRP1, NRP2, NTRK3, NUAK1, NUPR1, OAS1, OIT3, ONECUT2, PAH, PALMD, PARK7, PBX1, PCDH12, PCSK1N, PCSK5, PDE2A, PDGFB, PDGFD, PDK4, PDLIM1, PDLIM3, PDLIM4, PEBP1, PER1, PFDN2, PFKP, PGM2L1, PGM5, PHACTR2, PHLDA1, PHLDA3, PHLDB2, PIEZO2, PIGR, PKIG, PKM, PKP3, PLA2G4C, PLAAT3, PLAC8, PLAUR, PLBD1, PLD1, PLEC, PLK2, PLLP, PLP2, PLPP1, PLPP2, PLPP3, PLVAP, PLXDC2, PNISR, PNKP, PNP, POF1B, POLR2L, POSTN, POU2AF2, PPA1, PPARGC1B, PPIA, PPM1F, PPP1R14B, PPP1R15A, PPP1R9A, PRAP1, PRCP, PRDX2, PRKACB, PROM2, PROX1, PRSS23, PRSS3, PSD3, PSMB9, PTGDS, PTGS1, PTGS2, PTMA, PTMS, PTPRB, PXDC1, PXDN, PYCARD, QKI, QPRT, QSOX1, RAB3B, RACK1, RALYL, RAMP3, RAPGEF5, RARRES2, RASGRP3, RASSF9, RBP1, RBP4, RCAN1, REC8, RELB, RENBP, RFK, RFLNB, RGCC, RHOB, RHOBTB3, RNASE1, RNF213, ROBO1, ROBO4, RPL10, RPL10A, RPL12, RPL15, RPL18, RPL18A, RPL19, RPL23, RPL26, RPL30, RPL35A, RPL6, RPL7, RPL7A, RPL8, RPL9, RPLP1, RPS11, RPS12, RPS13, RPS16, RPS19, RPS2, RPS24, RPS25, RPS26, RPS27A, RPS27L, RPS4X, RPS4Y1, RPS5, RPS7, RPS9, RPSA, RRBP1, RSPO3, RTN4, RXRA, S100A10, S100A4, S100A6, SC5D, SCD5, SCGB2A1, SCGB3A1, SDC2, SDCBP2, SELENOH, SELENOM, SELENON, SELENOP, SELENOW, SELP, SEMA3G, SEMA6A, SERPINA1, SERPINF1, SETBP1, SFRP5, SFTA2, SGCE, SGK1, SH3BGRL3, SH3TC1, SHC2, SKAP2, SLC13A2, SLC14A1, SLC1A5, SLC25A3, SLC28A2, SLC2A3, SLC38A11, SLC3A1, SLC40A1, SLC44A2, SLC44A4, SLC4A4, SLC5A1, SLC5A3, SLC60A1, SLC6A20, SLC7A8, SLC9A9, SLCO2A1, SLFN5, SLPI, SMAD6, SMIM22, SMIM24, SMIM31, SOCS3, SOD2, SORBS2, SOX17, SOX4, SOX7, SPARC, SPARCL1, SPHK1, SPINK1, SPINT2, SPON2, SPP1, SPRY1, SRGN, SRP14, ST6GAL1, STAB1, STAB2, STC1, STEAP4, STMN1, STMND1, SUB1, SULF1, SULF2, SYNM, SYT1, SYT8, TAGLN, TAGLN2, TAMALIN, TC2N, TCN1, TEK, TESC, TF, TFF1, TFF2, TFF3, TGFBI, TGFBR2, TGM2, THBD, THY1, TIAM1, TIMP3, TLR4, TM4SF1, TM4SF18, TM4SF4, TM9SF3, TMC5, TMEM123, TMEM125, TMEM132A, TMEM178A, TMEM204, TMEM37, TMEM47, TMEM54, TMEM86B, TMPRSS3, TMSB10, TNFSF10, TOR4A, TP53I11, TPM1, TPM2, TPM4, TRIM25, TRIOBP, TRPV6, TSC22D1, TSC22D4, TSHZ2, TSPAN13, TSPAN18, TSPAN2, TSPAN3, TSPAN8, TSPYL2, TTN, TUBA1A, TUBA1B, TUBB, TUBB2B, TXNIP, UBD, UNC80, UPK1B, USH1C, UTY, VAMP5, VCP, VEGFA, VEGFC, VILL, VIM, VIPR1, VMO1, VMP1, VSIR, VWF, WDFY2, WLS, WNK1, WNT2, YBX1, YBX3, ZBTB20, ZCCHC24, ZFP36, ZFP36L1, ZNF503, ZNF83
